Paper: PMC5881539
Source: Rummagene, which extracts columns of genes from supplementary tables. Genes are given as human symbols even where the study used another organism, and not in the table's order.

Column: FEB4-8-556.pdf-4-Gene_name
Genes (8): CFH, PON1, MUC7, CYCS, SERPIND1, APOE, C5, SERPINA6

Column: FEB4-8-556-s001.xlsx-All_data-Unnamed_2
Caption: quantities have been determined. Detailed information of the identified proteins is presented in Table **S1**  Table S1. List of identified proteins  Click here for additional data file
Genes (459): PRTN3, MSN, LYPD3, ALDOA, KRTDAP, ADSS2, CTSG, HRG, BPIFA2, ENDOU, S100A16, ITIH2, GSTO1, HSPA1A, ITIH4, LSP1, ABRACL, MDH2, RAB10, FGA, RBP4, MIF, PLXNB2, IDH1, PKM, LUM, BPIFA1, MUC21, SPTBN1, CALML3, IL1RN, SERPINB13, VTN, SERPINB1, PLG, SERPINA6, HEXB, AHSG, ARHGDIB, CRABP2, CPD, IL36A, CALR, TIMP1, MACROH2A1, TUBA4A, CDH1, KLK11, SERPIND1, CPE, NUCB1, SERPINC1, PGLYRP1, ARPC4, S100A11, TPI1, SERPINA7, TALDO1, ATP6V1A, HEBP2, TXN, GGCT, QSOX1, TF, PGM1, C4BPA, PRSS8, SYNCRIP, LDHA, EFHD2, GPX3, C8G, SOD1, ALDOC, RNPEP, GAPDH, KLK13, ENO1, PSMA4, HTN1, IMPA1, FAM3B, C5orf46, HSP90AA1, TKT, NPC2, IL36RN, KRT71, S100A7, MTAP, APOE, PGLS, AFM, CASP14, UGDH, DPP7, CHI3L1, LRG1, CAPG, PDIA3, ENPP3, CST2, SMR3B, APOB, HPRT1, SBSN, PRDX4, C1R, PGK1, PARK7, CEACAM5, CRNN, PRB2, HBG2, MYL12B, HPX, PSME1, GC, EEF1G, RAP1B, ARHGDIA, C5, AMBP, WFDC2, CST3, SPARCL1, CP, AZGP1, KRT19, PPP2CB, CHIT1, SERPINA1, TMSB10, CHI3L2, EEF2, IVL, PRH1, ANXA1, GPI, CAPN1, MYL6, APOA2, ZG16B, PRKCSH, IGL, LGALS7, KRT5, RAB11A, GOT1, ITIH3, CALM2, RNASET2, MUC5B, CA2, AGT, CSTB, DOT1L, VSIG10L, C1S, ELANE, LAMP2, CD5L, F2, CYBB, PRDX2, SPINK5, HNRNPA2B1, TLN1, LAP3, TPT1, SPRR2A, KLK1, NCCRP1, ANXA3, LCP1, CYCS, LTA4H, OSTF1, LGALS3, VCL, ERO1A, PIP, CLEC3B, ARPC5, SERPINB10, DEFA1, KRT9, VASP, PPIA, EEF1A1, PRDX5, S100A8, CLIC1, ACTR2, RNASE2, FOLR1, ACTR3, CFB, IL36G, GNAI2, KRT10, MMP9, FURIN, TTR, GRN, PYGL, LCN1, APOA1, CTSA, HP, CAT, ARG1, ORM1, TFF3, ATRN, MTPN, AMY1A, TUBB, HK3, IGK, TXNDC17, ALDH3A1, PDCD6IP, NCF2, SH3BGRL3, GOLM1, S100A6, GLRX, NUCB2, FGG, KNG1, S100A12, CAPZA1, LPO, PNP, H4C1, NQO2, FKBP1A, FAH, JCHAIN, CFL1, GRB2, ITIH1, CUL1, LYZ, G6PD, PRODH, C9, DSC3, POSTN, ARF3, TMSB4X, DSG3, XPNPEP1, SPRR1B, S100P, CA6, PGM2, CA1, HBB, TARS1, TAGLN2, KRT1, HNRNPDL, RAC2, ANXA2, APOH, PGD, S100A2, PLS3, PLTP, C4B, HSPB1, ITLN1, PPIB, TRIM56, LACRT, PPP1CC, PRDX6, PPA1, CAPZB, SH3BGRL, ACTN4, CTBS, HSPA8, PEBP1, CUTA, LGALS3BP, GSN, CORO1A, A1BG, SERPINB3, THBS1, CES3, SDC1, PDXK, ARNT2, CES2, MYH9, PDIA6, MSLN, RC3H2, CAPNS1, C6orf58, RAN, NAGK, GLTP, CPPED1, TGM3, H2AC4, DCD, PRB1, S100A9, LDHB, APOM, C6, GDI2, POLK, ADH7, GCA, CFI, DSC2, DSG1, FAM3D, BST1, TUBA1B, IGFL1, KRT6A, TYMP, P4HB, AKR1B10, PFN1, ACTB, PYCARD, KRT17, HBA1, CTSL, DMBT1, PREP, FN1, ARPC3, CTSD, FLNA, SLPI, HLA-A, CDA, CNDP2, DDT, NAMPT, COTL1, PI3, GSTP1, CTSC, PTGR1, SAA1, F11R, SPRR3, SERPINB5, MPO, A2ML1, PSMB2, CLCA4, PIGR, B2M, PGAM1, ITGAM, A2M, SLC4A1, DBI, LCN2, SCGB3A1, SERPINB2, VCP, MDH1, COL5A1, AZU1, PROS1, PRR4, CD44, CTSS, LTF, FGB, FABP5, CAST, C3, CCT2, TCN1, IGFALS, CRISP3, UBB, ALB, CS, KRT16, CDC42, CST5, UBA1, NPEPPS, RHOA, CES1, BASP1, GMFG, NHERF1, S100A14, UGP2, HLA-B, PSMA3, GM2A, PLBD1, S100A4, CAMP, APOA4, YWHAZ, COL1A1, CAND1, ALDH9A1, BPIFB2, PRR27, CFH, DLD, CALU, SLC2A1, SERPINF1, GNS, SERPING1, ANXA6, PRSS1, MANSC1, RAD23B, CSTA, KLKB1, FCGR3B, SERPINA3, NAPRT, H2BC12, PFKL, PGLYRP2, MUC7, RETN, RAB7A, PON1, AHCY, PCBP3, CLU, APOD, NCF1, OLFM4, RNH1, ECM1, TMPRSS11D, FCGBP, CTSB, MYO1F, BPI, APOC1, NME2, GSTM1, PRSS27, WDR1, GANAB
